Paper: PMC13780163
Gene lists read by software from the paper's tables and supplementary files (Rummagene). Names were converted to human gene symbols, whatever the organism studied; row order is not kept.

Column: v1.xml-Table_2-Gene_symbol; v1.xml-Table_2-HUGO
Genes (21): APOB APOC1 APOE BCAM BCAR1 CCDC34 CFDP1 CHST6 EDNRA JCAD LDLR LGR4 MCPH1 NECTIN2 PINX1 RP1L1 SOX7 TDRD15 TMEM170A TOMM40 XKR6

Column: 12920_2026_2457_MOESM2_ESM.xlsx-Table_S5-Table_S5_The_results_of_four_prioritization_methods; 12920_2026_2457_MOESM2_ESM.xlsx-Table_S6-Table_S6_Sensitivity_analysis_excluding_APOE_APOC1_TOMM40; 12920_2026_2457_MOESM2_ESM.xlsx-Table_S7-Table_S7_Therapeutic_tractability_of_genes_supported_by_at_least_one_prioritization_approach
Genes (30): ANO10 APOB APOC1 APOE BCAM BCAR1 C1orf185 C8orf74 CCDC34 CCDC71L CFDP1 CHST6 CTRB2 EDNRA JCAD LDLR LGR4 MCPH1 NECTIN2 PINX1 PRAG1 PRKAR2B RP1L1 SETDB2 SOX7 TDRD15 TMEM170A TOMM40 XKR6 ZKSCAN4
